Paper: PMC10916189
Source: Rummagene, which extracts columns of genes from supplementary tables. Genes are given as human symbols even where the study used another organism, and not in the table's order.

Column: 12920_2024_1837_MOESM3_ESM.xlsx-mRNA_DEGs-Unnamed_9
Genes (1347): SETD5, BDP1, TBL2, PROS1, PDHB, ADGRE2, NOL12, AAAS, TRIP6, TPRKB, MBOAT7, DYRK4, ARHGAP30, CEP192, LSM12, CDK2AP2, HM13, ASPH, CD2BP2, ARL5A, CDIP1, SNRNP27, ZNF287, RNF185, RPL38, RXYLT1, SH3YL1, CCNJL, BDH1, APOL2, PPID, CABIN1, CIRBP, ZNF320, RPS17, CAMK2D, PRIM1, PFDN1, EPB41, EIF2AK1, ICAM4, SEPHS1, CARHSP1, CD3D, ZNF394, MRPS25, ZNF548, ASPRV1, NQO2, CASP8, CNOT6L, SSH2, LRIG1, ATP8A1, GPN1, ATF7IP2, AXIN1, RHOBTB1, AP1G1, ACTR3C, CCDC66, TTC14, CDC27, TMEM126B, MDH1, NRCAM, BRD8, SPEF2, AP2B1, PCSK6, TP53I13, TNPO2, LPAR5, TLR5, DDX5, FXN, TAF15, CYTH3, UPF3A, TANGO2, NSUN6, ADK, RAP1GAP, MTF2, CBFA2T3, TSFM, MCTP1, AKAP11, RIOX2, COA8, NOL10, TMEM161A, FCGBP, PRICKLE1, NSDHL, FBXO22, RO60, SEC63, PATJ, CCDC117, MDM2, SLFN11, IMMT, SPOPL, POLI, USP37, PI3, PPP2R5B, PLD1, PRPF31, AK5, RSRC1, ADCK5, TAF9, NCKIPSD, TNPO1, HEATR3, HLA-B, IFT20, SPG21, STX5, VAV3, USE1, TCEA1, FURIN, ELOVL1, TRMT11, TLE2, GPS1, RNH1, POLR2I, DCTD, RPS27, NUCB2, TIMM17B, CREM, DISC1, TMEM263, GUCY1B1, CHI3L2, NPIPA9, TBC1D8, HK1, ID3, IVD, BCL6, DNLZ, APTX, WDPCP, OBSCN, ZNF550, ZNF329, ZNF813, PREB, DYNLL1, DIAPH3, LSM14B, TACC1, RPL39L, MON1B, ECHDC2, MAP3K7, AGMAT, SLC25A40, SLC35A5, KIF27, ARHGAP5, EMSY, MYADM, FLT3LG, BCL2L1, RIC8B, TMEM229B, PRMT2IP, APOOL, ZFP91, TBK1, BTNL8, TCL1A, MITD1, B3GNT5, DBI, RBM19, RPL8, ITLN1, STARD3NL, RNF123, MEFV, CLDN15, FKBP3, IL4R, PAM, IP6K2, CD79B, ZFYVE21, IFT80, ADAMTS6, RPL21, LINS1, COPS7A, ZNF197, CKAP2, SPRY2, F13A1, ZNF302, AFF1, LTBP3, ZNF615, PSMB6, TMEM42, TM9SF4, MVP, PPP4C, DHX32, DNAJC4, DPM3, SCLT1, ODF2L, INPP5A, SLC36A1, CLU, ZBTB44, TNS1, CIITA, NGLY1, ZNF460, MTHFD1L, PPIF, ITM2A, PIP5K1A, ATAD3B, PGAP3, CD3E, RPS2, UXS1, RPS5, LDLRAD4, PLXDC1, CHMP2A, DDIAS, CSF2RA, IDH1, IRAK1, CAMK4, NDUFS3, HECW2, FAS, NAMPT, IRF3, USP40, TXNDC9, MAN2C1, PICK1, FAHD1, GTPBP1, GPATCH8, UBE2A, RPS29, FBF1, BAG6, LARP4, RARA, RRP12, ST6GALNAC6, DENND4B, CCR2, SCYL1, ABCC3, CD99, GNPTG, TRIM74, PPP1R35, ZNF761, NFATC3, PRAG1, MPV17, PIGO, RTN2, LCLAT1, TTC24, SRC, C5orf22, MCM9, BICD2, DUS3L, YIPF1, ERV3-1, RNF11, APAF1, AKTIP, MICU2, NKIRAS1, SNCA, LAMP2, ZFC3H1, FAM13A, COPS3, GALNT11, TAL1, SLC25A19, ABCG2, STK3, ZNF573, MIOS, RECQL, SYNCRIP, GRAP2, CAP1, NUDT4, LILRB1, KIAA0825, TSC1, ARMC6, PPP1R2, ICAM2, STXBP2, COG5, KLHDC1, EEF1B2, YY1AP1, ZNF160, UBE4A, PHF19, ENOSF1, CD79A, EPHA1, CENPV, CRISPLD2, LYRM1, OSGEPL1, PDK4, GTSF1, ZNF441, CCNL2, ERI3, TENT4A, EED, ACSL1, TMCO1, MIA2, ACAD8, LRRFIP2, SYCP2L, METRNL, SEC31B, SEC31A, MFNG, PDCD2, DNAJA4, PLK3, LY75, SOX13, RPP30, HAT1, WASHC3, SRPK1, LARP4B, NCF1, ETFRF1, UQCC6, ZC3H4, FAM227B, HMGA1, GFUS, SUGP2, ACKR1, KBTBD3, ITFG2, SELENON, SMN2, ANK1, CLASRP, DNAJB14, KCNE1, RAD52, ALDH2, RPL27A, ARMC2, EEF1AKMT1, ADGRE1, SLC66A3, ELAPOR1, KLHDC10, PSPC1, AQP9, ACKR2, RPL23A, ZNF174, ATP10A, EXOSC8, BTN3A3, IDH2, IL17RA, RCC1, PJA2, SGK3, YPEL3, ZNF518A, EDRF1, ZNF414, SFRP5, NDUFB5, CTBS, GAB1, SCAMP1, PCID2, CHD4, SLC7A7, TBC1D4, TMED7-TICAM2, MTCH1, ATG4A, SREBF1, ELAC2, UBA7, ATP6V0D1, ERC1, MSANTD3, DHX29, FPGS, ACSL6, HBS1L, FPR1, ACAT2, ANKRD10, CARD11, PFN2, ISOC2, MXD3, ZNF677, SLC27A3, ZSWIM6, ADGRL1, PPOX, RPS24, PHF11, HLA-DQA1, C12orf43, TRAPPC13, MFSD2B, LEF1, SLC38A6, NOG, ANKMY1, DPP3, HAL, VPS45, SBF2, ELOVL4, CYTH4, ZBTB17, PRKX, ETF1, PTPDC1, CEP164, RBM26, DCHS1, CTNNA1, INTS12, DTX2, PEX26, POGLUT3, HAUS1, MCCC1, NSG1, PHF21A, ARHGEF2, FAM177A1, GDPD5, ROPN1L, ANKRD33B, POLR3E, HELLS, GPAT3, B3GALT2, SCARF1, DNAJB2, MTIF2, IFI44L, MRPL24, EEF1G, AFF3, HSPH1, TSNARE1, MAPKAPK3, DMXL2, PTMA, CUX1, TXLNA, PLEKHB2, ENTPD6, USP32, PPM1G, NKIRAS2, LIPT2, SLC52A2, TIA1, SCAF4, RETREG2, OXLD1, SNX2, NCEH1, BTF3L4, PLEKHM1, GNLY, EIF1AY, ASCC1, ATP5MC1, DSC2, ZNF346, FXR2, TAB1, NOC2L, LIMD2, RORC, SAYSD1, PABPC1, PTPN2, FANCM, RAB5IF, SIRPG, MTIF3, MZB1, MANF, FAM169A, SWI5, PODXL2, ZNF106, SIGLEC10, EIF4A2, BRAF, SAP30BP, C4orf33, TMBIM1, ATOSA, IL1R2, DPP8, PUM1, RAB11FIP3, RAB28, PSMA3, VPS13D, OSBPL7, USPL1, UBA52, PLAUR, SELL, TALDO1, STIM1, SHLD2, FAXDC2, VPREB3, PARK7, SLA2, DNM3, PNMA3, ZNF587, NPRL2, BCAS4, CDKN2D, SLC25A5, PLPP5, RBBP6, WDR45, SNX20, GPANK1, TTC39C, RFX2, NSD2, FHIP2B, PRKD3, PRMT1, PFKFB3, DIS3L, TBCD, SUOX, MX2, SCAF11, DCTPP1, PTPN7, RIF1, ZNF17, BANK1, ARG1, PIGN, IMMP1L, NDEL1, ZBTB12, CD9, TXNRD1, PGD, ZNF43, KPNB1, RGPD8, TRAK1, DUT, SLK, TFG, ZNF385A, NME2, SDR39U1, ZBTB48, C9orf72, ANXA3, ACAP2, IPO11, CASP9, LIG1, GHDC, VNN2, ZAP70, C6orf136, ZNF487, GNL3, SMIM30, GLT1D1, PLEKHB1, DDX3X, C8orf82, DPY19L1, TPGS2, ATF5, XPNPEP1, C9orf85, SLC48A1, ENKUR, BRMS1, NUP85, SHISAL2A, RPL35A, IRF9, CCDC28B, SMPD1, FAM50B, POMC, POLR2M, TRAPPC14, ATXN1, IDI1, PALS2, OSBP2, ZNF470, NANS, PRKCI, PPIL3, ZNF566, TMEM158, ZC3H7B, NRBP1, DBP, IL32, IMPDH1, N4BP3, CDKN2B, CDC42, CNOT4, MGST3, C12orf42, NMI, SPTA1, SMC6, IDNK, MBNL1, CARS2, DBN1, RFNG, ZNF396, MMP17, AZI2, NHEJ1, MICB, MBD1, PTPN4, RUVBL2, INPP4B, ZMYND8, ZNG1A, RBSN, TTLL4, GCHFR, ZNF875, XPNPEP3, SLC9A6, EEF2K, RPL14, CHEK2, RASA2, PHOSPHO2, XRCC3, PAWR, RNF213, DCAF8, NEU3, FBLN2, SBNO2, DYNLL2, OPRL1, AKT2, POLD1, RPS15, PPAN, APOBEC3G, IL12RB1, EEF1A1, PHC1, TRIQK, STAMBPL1, DAPK1, CCDC22, ZNF799, FAM193B, CHFR, GCA, RASGRF2, RBM12B, PRDM8, LMBR1, C4BPA, PNISR, SLC67A1, CYP27A1, RIC3, EHMT2, IFITM10, DMPK, BMAL1, NUP50, LRRC70, NUMA1, TREX1, NABP1, LARGE2, FAH, NAPEPLD, ACIN1, PPHLN1, ARPP19, ICE1, ADAM15, COPS4, ZNF256, PAOX, SEMA4D, AAMP, FLNB, FCRLA, TRABD2A, ARHGEF12, NDUFS8, LYRM2, DOK3, SP110, CCDC47, TBC1D1, PRXL2B, PREPL, SEPTIN8, ATM, TCEA2, TAMM41, EXOSC9, CR1L, ERCC8, NLRC4, PRRG4, TAF13, RPS27L, BORCS8, RGS19, SERPINB8, GPATCH4, METTL22, JMJD8, BTN3A1, GPR18, GMFB, ZNF185, MLH1, CD7, CMTM5, AK1, MED18, THEM4, LRR1, NOP58, NIBAN3, PROK2, ZNF66, ASB13, RUNX1, COL19A1, CD36, NOTCH2, NAA60, CIAO2B, SIRAL2, KLC1, PHF6, RPL35, ZNF772, HSPBP1, TMPO, IFT43, TCF7, GPR15, AOPEP, ZNF681, SYNGAP1, ZNF91, PACS2, EIF4G3, SPTAN1, ROCK2, TET2, LDLR, TMTC1, NPL, STRAP, NELL2, UBXN6, NDUFB1, ANKAR, SNX10, IGSF9B, VMP1, TIMM10B, ZNF10, LPIN2, RBCK1, GALC, SIRAL1, TTLL3, RPS6KA4, ELOC, NSMCE4A, NT5C, TMIGD2, GIGYF2, GSN, EIF2B3, PAGR1, MYEF2, TCHP, BACH2, NEK4, ZNF284, PCYT1B, DOCK5, ZNF223, REPIN1, ORM1, EIF3E, AHSA1, TBC1D24, ITGB1, LAG3, C10orf88, FAM162A, SATB1, MMAB, VRK2, PTPN12, RPS8, HBZ, AMDHD2, RFX3, RALGAPA1, HYCC2, F2RL1, L3HYPDH, PARP16, NCOR1, RPL31, RABGGTB, SAMD4B, ADNP, MTMR10, STIP1, MFGE8, PPP1CC, LIN37, SECTM1, CTDNEP1, SMUG1, PRKCZ, USP34, BGLAP, ARMH1, PDK1, CCT4, PPP2R3C, LST1, RPS11, RBM6, JADE1, TPT1, HACL1, BCL7C, GPHRA, SMIM19, ITGB3BP, ILF3, DNMBP, WARS1, DDX60L, ADAM8, ST6GALNAC4, DAPP1, MME, PLXNC1, RAB21, GON4L, STUB1, RRM2, SCAMP3, ARL6IP1, CHD7, ABCA2, ASB8, JAKMIP1, RNF6, CLUH, PSEN1, RDH11, CAND1, RPS18, TARDBP, EIF4A1, TTLL5, ZNF658, REPS1, CLIP2, PLB1, SLC25A4, THADA, NOP16, ZNF510, SPATC1L, NNT, BEND2, PLD4, RNF135, SLC29A2, FRYL, HSPA1L, ALDH5A1, PARP8, SLC27A1, CXXC5, LILRA1, SH2B2, CYP2U1, SPTLC1, COQ8A, RMI1, ZNF473, STRADB, RABL6, APBB1, GNG10, RPL5, MYL9, UBE2E3, NSUN4, FRMD4A, FBXO4, UHRF2, PTER, FKBP1A, SMAP2, TOP3B, CCDC12, TMEM208, CMTM3, HERC6, SNX24, NOMO1, CCDC17, S100A6, F5, FKBP5, DOCK4, PHF20, EIF4ENIF1, FCHO1, STK26, POP4, CBY1, GIMAP5, FAM107B, FANCG, ZNF763, ZNF341, DDX42, RP9, VDAC1, TP53BP1, USP3, BBS4, ZNF485, DHX9, NME7, ADM, TBC1D3I, NMD3, TMX2, PRKAA1, TIAM1, GTF3C2, DNAAF10, MRPL32, AQP3, ABI2, RETREG1, ITPR3, COX14, FLYWCH1, FCMR, TRMT2B, BACE2, TPCN2, CLMN, IKZF5, NUTF2, NISCH, SIRT2, EPB42, FCGR2A, AIRIM, GSS, DTWD1, SLC25A17, TMEM106B, GLRX, TLCD4, MBIP, POLR2D, TRIM4, PSMC2, BMI1, ABCC1, TSGA10, VIPR1, ABCB7, UNC13D, CPNE5, FNBP1, RAB30, TRIP4, SLC50A1, WDFY3, TMEM176A, CARD16, SLC43A1, CBL, SERPINB6, KRT72, MAN2A2, WDR91, MYLK, RIPK3, MCRS1, CMKLR1, PTDSS2, TPM2, KBTBD4, ASCC2, PSME3IP1, MRPS34, CCDC106, TBC1D5, GABBR1, KHSRP, IER3, TNFSF13B, ANAPC16, FAAP20, TESPA1, ZNF814, FAM50A, PACSIN2, NME6, CX3CR1, HNRNPR, USP33, SHKBP1, VARS2, POLE, LPCAT4, SMARCAD1, FARSA, EGF, SLIRP, THAP6, RHOA, LBH, ATP6V0A1, COPS9, TSPAN31, TMUB2, FCRL5, SCART1, ACTN4, ICAM3, EEF1AKMT4, TSPAN5, HNRNPH1, RPS14, BNIP1, GPR162, GIT1, HMGCS1, USP39, TMEM86A, RPS16, RBM23, AKAP19, GHRL, SYNE1, ZNF860, IL33R, FASTKD1, MS4A1, CFLAR, POR, KCTD21, MFSD11, GPI, ZNF567, GLA, KIF20B, KLC4, TASOR2, TENT2, LONP1, MRPS27, HDAC10, EIF3C, KLHDC4, SPG7, ANKS3, STIM2, GRN, MED1, RHOT2, ZNF75A, TRAPPC11, SLAIN1, DLGAP4, SIN3B, MRPL4, ELMOD3, SLC22A23, NIPA2, SMIM7, YME1L1, GAK, TPK1, SGSM3, CPQ, ZNF528, DDA1, SMIM12, DDX27, FBXL20, PPFIBP2, AHDC1, ARIH2, GLYR1, TAP2, PIGG, ZNG1E, PHF3, RPL15, LGALSL, DTD1, WARS2, APBA2, CDCA7L, UNC45A, NRIP1, PAK1, CMSS1, ALYREF, POLG, NCBP2, DYRK3, PEX5, SIGLEC6, EHMT1, PMM1, PLEC, CCDC25, RGS12, MPZL1, ST3GAL4, CD248, LAIR2, EPHB6, ATP5MF, NDUFAF8, COPS7B, SLX9, USP15, ENO2, ZNF331, TTC12, LTBP2, PSME2, SC5D, COX6C, TTLL1, RUFY1, MCRIP1, STXBP5, CMTM8, MON2, ARGLU1, ANXA2R, FPR2, CEP162, LY6E, TRIM26, CUL9, CD8B, ENTPD4, TAF11L2, GP6, ZSCAN30, ESAM, ARMCX6, DEDD2, NUP88, RUNX2, OPA1, FICD, G6PC3, IAH1, SPEN, SLC14A1, H4C16, DIP2A, ADAMTS10, PTPN22, ALG13, SIRT3, PPIA, PDE5A, ANO8, CDKL1, NELFA, TMEM220, SMARCA4, FUNDC1, STAU2, LRRN3, TAP1, CCR7, BANP, RNASEH1, UFSP2, THBS3, PRKAR1B, MED13, HTD2, NSMCE2, PPP4R1, NEIL2, EIF3L, U2SURP, ABCB4, TAOK3, CNTNAP3, ADAM28, TIMP1, SRXN1, DSTN, DNAL1, CCDC88A, CAST, RFC5, LIMS1, RCBTB2, PSMD1, NFRKB, KDM5C, OTUD7A, PRDM10, PRPS2, DNAJB1, RMDN3, COMT, RPL7A, NCR3, ZNF791, NCAPG2, TRIM39, LPAR2, MX1, PARL, COX11, CMC1, MDFIC, SRRD, SCML4, ARF3, METTL6, ZNF506, KCTD17, ZNF449, C12orf57, STARD9, ZNF789, YWHAZ, SKP1, SSTR3, ZBED6, MSANTD4, DAAM1, C2orf68, ZFPL1, NSMCE1, IMP4, RPS4X, MANBA, TASOR, RPS7, NOP56, GPCPD1, TICAM2, MRPL10, SLC30A5, EVI5, VPS33B, MBOAT2, GSK3B, ZNF707, SLC9A7, KIAA0232, JRK, BPNT1, GYPB, APBA3, PRELID3B, DSE, ADAT3, SLTM

Column: 12920_2024_1837_MOESM3_ESM.xlsx-mRNA_DEGs-Unnamed_12
Genes (1344): ORM1, NME6, TRIP4, PIGO, CCDC17, EMSY, RETREG2, ZNF341, JMJD8, ITFG2, SIRT2, STRAP, RGS19, LRRC70, TSPAN5, TMIGD2, GLA, PHOSPHO2, SAYSD1, FUNDC1, RBM6, TRIM26, HACL1, ARIH2, PTDSS2, RAP1GAP, TBC1D3I, TMEM126B, ALDH2, AKTIP, AIRIM, SEC31A, ATF5, PRAG1, CDKN2B, DCTD, ACIN1, KDM5C, TTLL3, SRC, LGALSL, DTD1, LARGE2, PPP1CC, IPO11, KRT72, AOPEP, SCAF4, CD99, DIS3L, IL32, SGK3, MON1B, ARHGEF12, SNX20, NISCH, ZNF518A, CCDC47, TENT2, POLD1, UNC45A, ANKS3, VNN2, TBC1D1, PACS2, CTBS, DOCK4, PGAP3, HTD2, ZNG1E, SRPK1, ARPP19, OXLD1, CR1L, SMUG1, CBFA2T3, ADGRE1, CBY1, BORCS8, TAL1, FAM50A, DOK3, PARL, GLT1D1, LDLRAD4, CRISPLD2, MME, MDH1, ESAM, C4BPA, RABL6, MRPS27, PEX26, LIN37, ITGB1, TASOR, WASHC3, SLC66A3, NOP56, RNF213, SFRP5, SMC6, PAGR1, HLA-DQA1, TFG, JRK, CSF2RA, ANO8, RPS2, ZNF320, C12orf43, VPS33B, TCEA2, RPS24, SLC43A1, XPNPEP1, DEDD2, ADAM15, MRPS34, L3HYPDH, PRRG4, CARD11, ABCA2, SMARCAD1, STK3, APBB1, DDX3X, DIP2A, BPNT1, RBM12B, MEFV, SECTM1, RO60, VAV3, TMCO1, BRAF, PHF6, GNL3, PAK1, HYCC2, IMP4, RNF123, SREBF1, LAMP2, GPATCH8, TMEM161A, PPP4R1, F2RL1, SYNE1, DTX2, FAS, ANK1, DHX29, EXOSC8, SH2B2, COPS4, HBZ, TIAM1, ABCC1, DLGAP4, ZBTB17, NDUFB1, AFF3, MTCH1, PLEKHM1, HMGCS1, RPS6KA4, CEP164, SNX2, EEF1AKMT1, TLCD4, YIPF1, GPR15, ATF7IP2, LIMD2, FAAP20, EXOSC9, SLC25A40, PLAUR, COQ8A, SERPINB6, N4BP3, PHF21A, TSFM, ZFYVE21, ARMH1, RAB11FIP3, LBH, RPL39L, RPS15, EIF2B3, SRXN1, DMPK, KLHDC1, TMPO, NSD2, NUCB2, CCR7, YME1L1, GPANK1, MS4A1, GON4L, PARP8, TTLL5, GSS, ZNF287, FKBP1A, PDE5A, CMSS1, ADGRE2, INPP4B, SLC38A6, KPNB1, ITLN1, GALC, FHIP2B, MICU2, LIG1, MYLK, IDNK, RFNG, ALDH5A1, PPID, CLDN15, MBOAT7, ATP5MC1, TRIM4, SSH2, FAM13A, LAIR2, CUL9, DDX27, CHD4, ROCK2, RBM19, ZNF567, GPR162, RECQL, ARL5A, DTWD1, APOL2, SLC48A1, NUP50, GIT1, DCAF8, NOL12, IL1R2, B3GNT5, TPM2, SPG7, YWHAZ, AP2B1, LTBP3, MBD1, FAM107B, MDFIC, ADAMTS6, UBE2A, FBLN2, FCRLA, NOMO1, PRMT2IP, RIF1, EIF4ENIF1, ENO2, SLFN11, PPAN, RHOT2, DENND4B, NOP58, ZNF615, CMTM8, SOX13, ST3GAL4, GAB1, PPOX, NAPEPLD, VDAC1, ZNF160, ZNF875, RARA, CDCA7L, PRKAR1B, LPIN2, EIF4G3, BBS4, SLC25A17, LSM14B, ERV3-1, ILF3, TRIM39, RBCK1, CD248, NELL2, CD9, SIGLEC6, TRMT11, PACSIN2, MRPL4, APBA3, COMT, NRCAM, ADAM8, ZNF506, TIMM17B, STARD9, NPRL2, ADCK5, TPGS2, CLMN, AKAP11, AQP9, MED18, SBF2, TNFSF13B, FLYWCH1, TANGO2, HDAC10, ATAD3B, MCTP1, MRPL10, DDIAS, BTNL8, CREM, POLG, TTLL1, ACTN4, SLA2, CCR2, PLXDC1, NUMA1, CCT4, LCLAT1, NOTCH2, THBS3, ADAM28, PTPN22, IDI1, CNTNAP3, AP1G1, SLC27A1, SLC7A7, ICAM4, IFT43, ELOVL4, ELOC, ATP8A1, CEP192, COA8, PFN2, UXS1, GFUS, UBA52, EVI5, ZNF587, GPI, SPRY2, SLC30A5, NMI, FAM169A, PAOX, MTIF3, RRM2, ELMOD3, RPL14, ABCB7, ACKR1, C9orf72, USP32, SIRPG, ATOSA, NME7, NSDHL, MRPL32, BDH1, APAF1, GLYR1, GAK, FASTKD1, LY75, DCHS1, PI3, ZBTB48, ROPN1L, OSBPL7, GCHFR, ERC1, HK1, ZSWIM6, TET2, ASPH, ABCB4, MFSD2B, SLC35A5, NCOR1, PTPN12, ERI3, MITD1, ARMCX6, CXXC5, TBL2, ABCG2, MAN2C1, G6PC3, TTC24, TSPAN31, IRF3, DNMBP, ZNF763, ENTPD6, NT5C, ZNF485, MAN2A2, ADK, GRAP2, CPQ, SLC29A2, SSTR3, PRPS2, SCAMP3, EIF2AK1, PLEC, POR, FXR2, CIITA, TESPA1, ZNF799, FPGS, CAST, FAM177A1, KBTBD4, NEIL2, DNAJC4, TMEM208, CDIP1, EEF2K, COX6C, ZNF174, ZSCAN30, CAP1, TACC1, EIF4A2, BCL6, TNS1, NFATC3, GP6, ZNF510, DNAJB14, POLI, STARD3NL, U2SURP, CCDC12, PICK1, KLHDC10, S100A6, NCF1, UNC13D, PDCD2, CHFR, NSMCE2, LILRA1, NMD3, MVP, PJA2, MCRS1, SMARCA4, NABP1, ZNF860, TIMP1, CDKN2D, CYP27A1, TAB1, FRYL, FKBP3, EEF1B2, SEC31B, PLPP5, STIP1, ZNF329, SNX24, ZNF548, CMC1, MZB1, TASOR2, SLC52A2, ZNF441, DYRK3, RUFY1, ZNF185, LRIG1, PDK1, PRDM10, PHF11, PNISR, SLC67A1, TALDO1, OSGEPL1, STXBP2, EEF1G, SRRD, ECHDC2, PREB, DYRK4, GLRX, IMMP1L, POLR2I, MCRIP1, IFT80, HSPBP1, SMIM19, RP9, CD79B, NANS, ZMYND8, MLH1, NUP88, RIPK3, LSM12, RHOA, TMEM220, SYNCRIP, FLNB, KCNE1, NSMCE1, GPN1, IFT20, GNPTG, ZFC3H1, SHISAL2A, CCDC28B, LDLR, PRDM8, PROS1, GIMAP5, CLUH, SPOPL, DDX5, IFITM10, SC5D, UFSP2, ZNF789, ELAPOR1, IVD, CDC27, ZNF772, IL4R, EHMT2, ASCC1, SPTLC1, SPATC1L, HAT1, SLC25A4, LRR1, NDUFB5, SHKBP1, RBSN, EHMT1, CEP162, PLXNC1, PSMB6, CYP2U1, SGSM3, CMTM3, PRKCI, BTN3A3, CDK2AP2, MYEF2, JAKMIP1, ZNF223, ARF3, LINS1, USP40, RGS12, PRKX, EPB42, AGMAT, ARL6IP1, SPEN, CAMK2D, FAXDC2, FURIN, COX14, AMDHD2, LIPT2, SCYL1, SIRT3, ITPR3, AFF1, DBP, GPR18, SMPD1, TAOK3, NNT, DAPK1, NOC2L, TPT1, PATJ, ZAP70, AK5, WDPCP, PHF20, ZNF707, FARSA, PSMC2, FNBP1, DPM3, EIF1AY, TXLNA, ZNF566, MIA2, SUOX, GCA, JADE1, RNF185, FCHO1, FAM50B, USP15, NSMCE4A, ATP10A, C12orf42, ACKR2, RIOX2, NLRC4, TXNDC9, SMN2, LEF1, PODXL2, RSRC1, TMEM86A, APBA2, UBXN6, USP33, CCDC22, RPL8, MAP3K7, BTN3A1, EEF1AKMT4, SNCA, DHX9, BRD8, FCGR2A, IAH1, RPL7A, VIPR1, CD3D, EIF3E, ATP6V0A1, PRKAA1, TOP3B, STX5, ARHGAP5, SCART1, NDEL1, ZNF66, SELENON, ANKRD33B, HEATR3, ITGB3BP, MX1, ZBED6, BANK1, UQCC6, ZNF487, CCDC25, HSPA1L, RPS27, RPS16, ZNF394, NCR3, TNPO2, RPL27A, RPS27L, PRMT1, ZNF284, DNAJB2, NKIRAS2, ARMC2, SLC27A3, NSG1, IMPDH1, FPR2, STK26, RRP12, MBNL1, HELLS, GHRL, PEX5, CPNE5, APTX, RAD52, IRAK1, RPS18, PLEKHB1, PRKCZ, APOOL, ASB8, ZNF10, GDPD5, PPP2R3C, THEM4, RIC8B, PIP5K1A, TBC1D4, NPL, FKBP5, HMGA1, H4C16, MTHFD1L, NELFA, C10orf88, IKZF5, ZC3H7B, TMEM176A, PPHLN1, UBA7, BACE2, ADAMTS10, WDR45, WARS2, NRIP1, CX3CR1, PREPL, MYADM, TARDBP, ADM, IL12RB1, PRELID3B, AQP3, RPL38, DNAL1, ANAPC16, PLEKHB2, DYNLL2, NSUN4, KIAA0825, PRIM1, DOCK5, TRAK1, ACAT2, CCDC117, PTPDC1, ZNF75A, OTUD7A, NCKIPSD, ZNF528, SIRAL1, SLC25A5, SBNO2, MPV17, HM13, VPS45, RPS17, RMI1, SP110, ZBTB12, ZBTB44, TIMM10B, TREX1, VARS2, USE1, MCM9, XPNPEP3, DBI, ABCC3, ZNF814, PTER, NQO2, SDR39U1, CASP8, PGD, ZNF470, NCBP2, TRAPPC14, PPFIBP2, LST1, RPS7, MIOS, IP6K2, DNAJA4, STRADB, SETD5, ZNF91, ASCC2, ERCC8, FAHD1, USPL1, COG5, FANCM, TRIM74, DYNLL1, BDP1, PAM, SLC22A23, HAUS1, ISOC2, TBCD, F5, MCCC1, FBXO4, POP4, RAB28, LPAR5, IDH1, AK1, POLR3E, PARP16, LRRN3, BEND2, ZNF385A, TIA1, RHOBTB1, PRPF31, RIC3, TBC1D5, ADGRL1, BACH2, CENPV, HAL, PSME3IP1, GRN, UPF3A, CABIN1, CARS2, RMDN3, PTPN2, GTSF1, NDUFAF8, GMFB, MRPS25, ID3, SWI5, PPIL3, COPS3, CD8B, PRXL2B, PAWR, CCNJL, PPIF, FAM193B, CARHSP1, PNMA3, SEPHS1, CYTH4, GYPB, ARMC6, PHF3, TMEM229B, VPREB3, OBSCN, GHDC, PTPN7, TLR5, HLA-B, NDUFS3, RORC, TRAPPC13, KIF20B, PLB1, DDA1, NUTF2, UHRF2, SLK, DSC2, ZNF256, NIBAN3, NEU3, DDX60L, TAF15, DISC1, RNH1, METRNL, CCDC66, KLC4, B3GALT2, PSEN1, STAU2, TCEA1, TMEM42, DNM3, SMIM12, RPP30, TMTC1, TRABD2A, CMKLR1, DHX32, ZNF414, DCTPP1, ZNF658, RUNX2, PTMA, CNOT6L, C9orf85, KHSRP, LRRFIP2, NOP16, ARHGAP30, BMI1, ASB13, PPIA, FAH, PCSK6, CHI3L2, MTF2, OPA1, CTDNEP1, RPS4X, NSUN6, ZNF573, AKAP19, RPL23A, DAPP1, EIF3L, MICB, MBOAT2, KCTD21, TPK1, MGST3, PROK2, RPS29, STUB1, CNOT4, COPS7B, FBXO22, KIAA0232, PCYT1B, SERPINB8, VRK2, ZC3H4, GIGYF2, RAB30, KIF27, BANP, FICD, YY1AP1, TM9SF4, SLX9, COX11, PSMD1, COPS7A, SYNGAP1, IL17RA, USP34, POGLUT3, PLD4, ZNG1A, VMP1, FCMR, WARS1, TSNARE1, KCTD17, GNLY, PDHB, CLASRP, IFI44L, CIAO2B, COL19A1, EDRF1, USP3, CHEK2, RCBTB2, POLR2M, TSGA10, TP53BP1, NAMPT, TICAM2, STXBP5, MANF, TBC1D8, USP37, MED13, PSPC1, RFX2, CD2BP2, RAB21, PSMA3, RNF11, TTC39C, RPL21, AZI2, TTLL4, ADNP, FBXL20, INTS12, SIGLEC10, NEK4, TMEM263, HECW2, C4orf33, MSANTD3, DBN1, TMBIM1, BMAL1, PHF19, SPTA1, LYRM1, OPRL1, TRIQK, CDC42, RPS8, TAF13, HERC6, WDR91, ALYREF, SATB1, TAMM41, MTIF2, SEC63, COPS9, CARD16, FLT3LG, IMMT, LARP4, MDM2, LONP1, RPS5, DDX42, USP39, PTPN4, ANXA3, ZNF106, EIF4A1, SLC9A6, F13A1, MFGE8, BTF3L4, PRICKLE1, CLIP2, PPP2R5B, NRBP1, RABGGTB, MPZL1, CDKL1, EIF3C, PFKFB3, HNRNPR, RPL35, RNASEH1, THADA, NCEH1, AKT2, SPEF2, C6orf136, MBIP, GUCY1B1, ZNF396, TMED7-TICAM2, ABI2, SLTM, ZNF302, ZNF197, TCL1A, LILRB1, REPIN1, ACSL1, ARHGEF2, ZNF791, CCDC106, SUGP2, ST6GALNAC6, CYTH3, ATXN1, VPS13D, ANXA2R, RBM26, XRCC3, SNX10, PMM1, RDH11, POLE, NGLY1, ZNF677, PIGG, ITM2A, KBTBD3, SMIM7, ETF1, EGF, PFDN1, RFX3, PPP1R2, FBF1, RNF135, PLK3, SMIM30, DMXL2, LTBP2, PIGN, TBK1, CD7, TBC1D24, IDH2, HNRNPH1, PDK4, METTL22, SLC36A1, GPAT3, ARG1, ZNF346, ANKAR, ZNF17, ASPRV1, SCARF1, EEF1A1, CD79A, ZNF43, GTF3C2, SEMA4D, POMC, SIN3B, GSN, PLD1, REPS1, PPM1G, FXN, CASP9, METTL6, GALNT11, SLAIN1, ARGLU1, TMEM158, THAP6, TRMT2B, CD3E, SLC14A1, TRAPPC11, HSPH1, ZNF460, ZNF681, MAPKAPK3, ICAM2, LIMS1, CIRBP, WDFY3, GPATCH4, C2orf68, NDUFS8, SNRNP27, SELL, ENOSF1, RPS14, MMP17, NOL10, MTMR10, PPP1R35, SYCP2L, ODF2L, RETREG1, RCC1, BNIP1, TCHP, CCDC88A, SEPTIN8, GPCPD1, DPP3, ZFP91, SCAF11, DAAM1, ICAM3, NOG, MED1, TTC14, RTN2, RASA2, LYRM2, INPP5A, NCAPG2, ZFPL1, BICD2, GPS1, AAAS, RXYLT1, NHEJ1, RBBP6, UBE4A, ELAC2, ICE1, CLU, EPHB6, GSK3B, STIM2, SHLD2, ZNF473, PPP4C, RNF6, SAP30BP, ALG13, AXIN1, TLE2, BAG6, ANKMY1, ACAP2, RUVBL2, ACAD8, PCID2, SPG21, DNLZ, RASGRF2, STAMBPL1, CD36, ATM, RPS11, SIRAL2, PRKD3, RBM23, BCL2L1, NFRKB, RALGAPA1, OSBP2, UBE2E3, MX2, SAMD4B, MXD3, MYL9, SMAP2, TAP2, LPAR2, C12orf57, PSME2, POLR2D, ZNF449, ADAT3, PUM1, TAF9, NKIRAS1, TPRKB, TXNRD1, TENT4A, KLHDC4, SCML4, HBS1L, RPL15, DSE, ZNF550, STIM1, TMEM106B, CMTM5, GPHRA, TSC1, GNG10, TCF7, SKP1, FCGBP, BRMS1, CHMP2A, FANCG, EPB41, DNAAF10, ENTPD4, LARP4B, IRF9, FPR1, CUX1, YPEL3, NAA60, EPHA1, KLC1, CAMK4, EED, BCL7C, CCNL2, DPP8, MFNG, ZNF331, ZNF813, MSANTD4, PABPC1, IGSF9B, RAB5IF, APOBEC3G, PHC1, C5orf22, LAG3, RPL31, TMX2, CAND1, DUS3L, MON2, BGLAP, CKAP2, TRIP6, LMBR1, CBL, FRMD4A, ANKRD10, ACSL6, MFSD11, MMAB, TPCN2, TNPO1, ATP5MF, DPY19L1, AAMP, DIAPH3, ST6GALNAC4, SPTAN1, DSTN, TTC12, SLC50A1, NUP85, MRPL24, AHSA1, C8orf82, NME2, ATP6V0D1, ZNF761, ENKUR, TMUB2, RFC5, CHD7, BCAS4, FCRL5, SCLT1, LY6E, CFLAR, RGPD8, DUT, TP53I13, PARK7, SLIRP, SLC25A19, RUNX1, GABBR1, ELOVL1, TAP1, SH3YL1, RPL35A, GTPBP1, ETFRF1, RPL5, ATG4A, DNAJB1, CTNNA1, IL33R, LPCAT4, FAM227B, MANBA, SCAMP1, NUDT4, SLC9A7, FAM162A, NIPA2, IER3, AHDC1, ACTR3C

Column: 12920_2024_1837_MOESM4_ESM.xlsx-顺式-标签-Table_S2-1_Detailed_results_of_cis_and_trans_regulated_genes
Genes (97): PTPN2, TMUB2, PSMD1, PRDM8, CDKN2B, MDFIC, ZNF791, EXOSC8, PRPS2, ITFG2, TLE2, CUX1, UHRF2, DTX2, TMEM176A, MFSD2B, C10orf88, PCSK6, RFX2, TOP3B, CCNL2, CD79A, CSF2RA, LAIR2, CNTNAP3, FAHD1, UBE2E3, ADAM8, REPIN1, AGMAT, FLT3LG, CARD11, NDUFB5, MYADM, SCML4, RNF123, PPHLN1, SLC52A2, ZNF772, MCRIP1, CCDC28B, RNF135, RRP12, NDUFS8, LSM14B, ASPH, SMUG1, ITGB1, MRPL4, GYPB, ASB8, CCDC88A, FURIN, F5, CD248, RAB30, ORM1, GNG10, MED13, MFGE8, GTSF1, DTD1, B3GNT5, DLGAP4, ARMC2, PGD, DBN1, AAAS, ROPN1L, NUTF2, MAN2A2, ITLN1, DNMBP, ELAPOR1, NLRC4, LGALSL, CMTM8, RMDN3, PNISR, BANK1, TAL1, ICAM4, EVI5, TRIM74, MGST3, KLHDC1, BRD8, PLEKHB2, HELLS, NHEJ1, STK3, LBH, PRIM1, GPS1, COPS7B, ADGRE1, PPP4C

Column: 12920_2024_1837_MOESM4_ESM.xlsx-逆式-标签-Table_S2-2_Detailed_results_of_cis_and_trans_regulated_genes
Genes (117): FBXL20, TBC1D8, MRPL24, CLU, FKBP1A, TMPO, GUCY1B1, DNAJC4, CYP27A1, NABP1, RPS29, FAM193B, FCGR2A, WDFY3, ARMC2, DDX60L, DSC2, HEATR3, ZSCAN30, HDAC10, CD8B, MFNG, PROK2, FASTKD1, RNF123, FXR2, SMAP2, SPTLC1, AXIN1, CLMN, HLA-B, RARA, TMUB2, NUDT4, SMN2, CNTNAP3, CD3D, RGS19, KDM5C, DOCK4, NEIL2, N4BP3, NUP50, KIAA0825, TAF9, RPL8, AOPEP, ITPR3, DBP, LTBP3, COX11, TAP2, ORM1, ZBTB44, NQO2, DPP8, BICD2, TTLL4, DSTN, MED13, F5, FLNB, ASPRV1, TCF7, STK3, CBL, SEMA4D, EPB41, PDE5A, CCR7, KLHDC1, KPNB1, USE1, PTPN22, SLC30A5, DTX2, ELOVL1, RNF185, SIRPG, PRELID3B, TRABD2A, ERI3, LEF1, ZNG1E, ASCC1, SCAF4, TSPAN5, PPIA, CHFR, STXBP2, SOX13, OPRL1, OTUD7A, RNH1, ST6GALNAC6, ACIN1, NDUFB1, PGD, SYNGAP1, DOK3, GTPBP1, SLC25A40, LRR1, ESAM, FAM162A, TAP1, XPNPEP3, TESPA1, PREPL, PRMT1, CNOT6L, TCEA2, COX14, NAMPT, ZNF567, MRPL4, FAM13A

Column: 12920_2024_1837_MOESM6_ESM.xlsx-Table_S4-Table_S4_PPI_network_of_69_candidate_genes
Genes (13): LEF1, MRPL24, B3GNT5, COX11, NUP50, ASCC1, FLT3LG, KDM5C, DOCK4, PTPN2, COX14, CD79A, CCR7

Column: 12920_2024_1837_MOESM6_ESM.xlsx-Table_S4-Unnamed_1
Genes (14): RMDN3, COX14, ST6GALNAC6, NDUFB1, PPIA, LEF1, SIRPG, CD79A, MRPL24, NUTF2, TLE2, CD8B, RPS29, FLT3LG
